Paper: PMC10363146 (part 11 of 27)
Source: Rummagene, which extracts columns of genes from supplementary tables. Genes are given as human symbols even where the study used another organism, and not in the table's order.

Column: 41598_2023_38681_MOESM1_ESM.pdf-390-Unnamed_7
Caption: statistically significant increase of Myc in normal compared to tumour tissue (Supplementary file, Fig. **S1**)  Supplementary Information
Genes (24): AFG3L2 BCHE BGN EDA2R EHD2 EIF2S1 EIF3H GADD45A GALK2 GATAD2A HLA-DMA IL6ST IRAK1 IRF2BP2 MARCKS METTL13 NOLC1 PELO PKNOX1 SLC15A3 SLC22A16 TRIM16 UBAP1 UBQLN2

Column: 41598_2023_38681_MOESM1_ESM.pdf-390-Unnamed_8
Caption: statistically significant increase of Myc in normal compared to tumour tissue (Supplementary file, Fig. **S1**)  Supplementary Information
Genes (26): ACTG1 APOBEC3A ARHGDIG BACH2 COCH EIF4B GATC GNL3 GPATCH4 HSP90AB1 IKBKE IL12RB2 IL22RA2 MAP3K8 MARCO NAP1L1 NBPF15 NECTIN2 NRIP1 RAN RNF19B RSL1D1 SLC47A2 SULF2 UCK2 UCN2

Column: 41598_2023_38681_MOESM1_ESM.pdf-390-Unnamed_9
Caption: statistically significant increase of Myc in normal compared to tumour tissue (Supplementary file, Fig. **S1**)  Supplementary Information
Genes (26): CD70 DCLRE1B ECHDC1 GDI2 GSC IFFO2 IGFBP6 IQGAP1 KCNG2 KIF1A LRRC42 MRPL45 NCAPH NOCT PCDHGB7 POLR3D RHBDF2 RNASE1 RRS1 RSPO1 SLC47A1 TADA2A TEX10 TRIM35 WARS1 ZPR1

Column: 41598_2023_38681_MOESM1_ESM.pdf-390-Unnamed_10
Caption: statistically significant increase of Myc in normal compared to tumour tissue (Supplementary file, Fig. **S1**)  Supplementary Information
Genes (19): BTN1A1 CMKLR1 DGKA GAS2L3 GPR143 GPR87 GRHPR GTPBP4 JOSD1 MAPK7 MMP14 OXTR PHEX PRAG1 SEMA6B SH2D5 SLAMF9 SLC25A25 WDR43

Column: 41598_2023_38681_MOESM1_ESM.pdf-391-DCAF13
Caption: statistically significant increase of Myc in normal compared to tumour tissue (Supplementary file, Fig. **S1**)  Supplementary Information
Genes (26): ACTR6 ACY1 ATIC BLTP2 CCR9 COA7 DRAM2 EIF2A MACIR MAPKAP1 MCCC2 NDUFS4 PRKAG1 PSMB5 RMND1 RPUSD4 SCFD2 SETD3 SLC25A5 STAMBP TAF9 TDP2 TMEM106A TMEM14B TOMM20 YARS2

Column: 41598_2023_38681_MOESM1_ESM.pdf-391-C2orf47
Caption: statistically significant increase of Myc in normal compared to tumour tissue (Supplementary file, Fig. **S1**)  Supplementary Information
Genes (22): ABCB7 ACAT2 ADH5 AGXT2 ANKS4B BECN1 CCNG1 CISD2 GRINA HSPD1 LRPPRC MDH1 MRFAP1 MRPL3 NDUFS2 NGLY1 PCK2 PRPS1 RARS2 RETSAT SLC35D2 TFDP2

Column: 41598_2023_38681_MOESM1_ESM.pdf-391-EEF1B2
Caption: statistically significant increase of Myc in normal compared to tumour tissue (Supplementary file, Fig. **S1**)  Supplementary Information
Genes (23): ANPEP ATP6V1B2 BPHL EEF1A2 FAH FAM177A1 GPN3 IARS2 IGBP1 LRP2 MLX MRPL44 PCCB PKLR RNASEH1 RPL26 RPS12 SCO1 SLC23A1 TIPE1 VCP VRK3 YIPF4

Column: 41598_2023_38681_MOESM1_ESM.pdf-391-PPA2
Caption: statistically significant increase of Myc in normal compared to tumour tissue (Supplementary file, Fig. **S1**)  Supplementary Information
Genes (26): AGMAT AKR7A2 ARLN BABAM2 BCL2L13 CMBL COX15 DAB2 DPP3 EHHADH GDF1 IARS1 NOX4 PSMD10 PSMD2 RAB5C RABEPK RBKS RPL17 SDHAF4 SLC39A14 SLC7A9 SSTR1 UTP25 VDAC1 ZNF622

Column: 41598_2023_38681_MOESM1_ESM.pdf-391-CCT3
Caption: statistically significant increase of Myc in normal compared to tumour tissue (Supplementary file, Fig. **S1**)  Supplementary Information
Genes (24): ALDH6A1 CES2 CHMP5 CRYL1 DAP3 DARS2 DYNLL2 ECHS1 EEF1A1 EMC2 F7 KHK KLHL12 MRPS35 MSRA NUDT5 PEPD PGAM4 PIPOX PLEKHA5 PSMD11 SLC5A10 SMG8 XYLB

Column: 41598_2023_38681_MOESM1_ESM.pdf-391-C1orf43
Caption: statistically significant increase of Myc in normal compared to tumour tissue (Supplementary file, Fig. **S1**)  Supplementary Information
Genes (25): CRTAP DPH3 EIF3C ETFA GEMIN4 GPHRB HPN INHBC MRPL42 NOB1 PCCA PGAM1 RPL3 RPP40 SAMM50 SENP2 SLC22A13 SLC25A30 SLC31A1 SLC39A11 SPART SPRYD7 STRAP TM7SF3 TP53RK

Column: 41598_2023_38681_MOESM1_ESM.pdf-391-C6orf106
Caption: statistically significant increase of Myc in normal compared to tumour tissue (Supplementary file, Fig. **S1**)  Supplementary Information
Genes (25): ALDH9A1 BAG3 CCDC169 ECE2 ENPEP ERICH1 EXOSC3 F12 HADH INTS13 LCN10 LONP1 MMS19 MRPL37 NIPSNAP1 PANK1 PPA1 PRPF18 RPL7L1 RPS3A SLC22A2 SLC26A1 SLC27A2 SLC28A1 ST13

Column: 41598_2023_38681_MOESM1_ESM.pdf-391-NOP14
Caption: statistically significant increase of Myc in normal compared to tumour tissue (Supplementary file, Fig. **S1**)  Supplementary Information
Genes (26): CPPED1 DCTN6 DHTKD1 FXN GATM HINT1 HSPA9 HTATIP2 ILF2 KCNJ12 LACTB2 LAP3 MAP3K7CL MRPS30 MTHFD1 NMD3 PTDSS1 RABGGTB RBP5 SLC15A4 SSR3 TARS1 TMEM177 TOR1A TRAP1 ZDHHC9

Column: 41598_2023_38681_MOESM1_ESM.pdf-391-C1QBP
Caption: statistically significant increase of Myc in normal compared to tumour tissue (Supplementary file, Fig. **S1**)  Supplementary Information
Genes (25): ADSL AQP11 ASH2L BHMT2 BPNT1 CCT7 CLTC ECI2 GHITM GPD1 GPN1 IPO4 LDHB MAD2L1BP NEDD4 PACC1 PGAM5 RAD23B RARS1 RRAGA SDHC SLC1A1 STOML2 TFB2M TM2D2

Column: 41598_2023_38681_MOESM1_ESM.pdf-391-C11orf54
Caption: statistically significant increase of Myc in normal compared to tumour tissue (Supplementary file, Fig. **S1**)  Supplementary Information
Genes (25): ACSF2 AIFM1 AKR7A3 ALDH1A1 BTF3 CALM3 CBX4 CYB5A ETF1 ETNK2 FARSA HSDL2 MAPT MRPL46 MRPL50 NACA PARD3 PRDX3 RIPPLY2 RPE SLC16A4 SQSTM1 TIMM8A UBE2R2 UTP3

Column: 41598_2023_38681_MOESM1_ESM.pdf-392-Unnamed_0
Caption: statistically significant increase of Myc in normal compared to tumour tissue (Supplementary file, Fig. **S1**)  Supplementary Information
Genes (18): ACOT4 ARHGDIG BABAM2 BAG3 BYSL CCNG1 EIF2S1 FDPS HTATIP2 ILF2 LTAP1 MSRA NLRP6 PPA1 RABEPK SHMT2 TFB2M UMPS

Column: 41598_2023_38681_MOESM1_ESM.pdf-392-ISM1
Caption: statistically significant increase of Myc in normal compared to tumour tissue (Supplementary file, Fig. **S1**)  Supplementary Information
Genes (25): ACVR1 ALDH1A1 BAG2 BHMT2 DNAJC12 EEF2 ETF1 GPHRA HAUS6 HBA1 ILRUN KCNG2 LAP3 MELTF MRPL44 MTHFD1 NOLC1 PATJ RARS1 SEMA5A SLC5A10 SPRYD7 TARS2 UBXN8 XYLB

Column: 41598_2023_38681_MOESM1_ESM.pdf-392-C22orf45
Caption: statistically significant increase of Myc in normal compared to tumour tissue (Supplementary file, Fig. **S1**)  Supplementary Information
Genes (24): ACAT1 ASH2L ATIC C6orf120 CALM3 COA7 ECI2 GADD45A GARNL3 GDF1 HSDL2 NOP14 NPM1 PGAM1 RPL7 SOHLH2 SPART TMEM144 TOMM20 TOR1A TSPYL1 TTC9C VRK3 WDR12

Column: 41598_2023_38681_MOESM1_ESM.pdf-392-PPAT
Caption: statistically significant increase of Myc in normal compared to tumour tissue (Supplementary file, Fig. **S1**)  Supplementary Information
Genes (24): ACTG1 AKR1C3 AKR7A3 APBA2 BKGD CCT4 EPS15L1 GATD3 MAD2L1BP PKLR POLR1E PRDX3 PRODH2 PYCR1 RAB7A RGL1 RTCB SLC26A1 SPAG5 TIPE1 TRIM32 TRIM35 VCP ZPR1

Column: 41598_2023_38681_MOESM1_ESM.pdf-392-GNPDA1
Caption: statistically significant increase of Myc in normal compared to tumour tissue (Supplementary file, Fig. **S1**)  Supplementary Information
Genes (25): AARS1 ACTR6 AGMAT BTF3 CCR9 CGREF1 DAB2 EIF3H GPN3 HECW1 HINT1 HSP90AB1 MMADHC MSANTD3 MTFR1 PDZK1 PLEKHA5 POLR3D PRKAG1 RNF123 SLC22A13 SLC39A14 TARS1 TCP1 TMEM14B

Column: 41598_2023_38681_MOESM1_ESM.pdf-392-ATXN10
Caption: statistically significant increase of Myc in normal compared to tumour tissue (Supplementary file, Fig. **S1**)  Supplementary Information
Genes (23): AGXT2 ALDH1B1 ANKS4B ATP5PB CHMP5 EEF1A1 ESD GPD1 HBM HSPA8 HSPD1 LCN10 NEFL PGAM5 RPP40 SLC17A1 SLC35D2 SORD ST13 STAMBP TMLHE UBAP1 WARS2

Column: 41598_2023_38681_MOESM1_ESM.pdf-392-ALDH1L1
Caption: statistically significant increase of Myc in normal compared to tumour tissue (Supplementary file, Fig. **S1**)  Supplementary Information
Genes (24): ABCF1 ACADM AFG3L2 ANPEP ATP6V1B2 BPHL COCH FARSA FTL HNRNPH2 IGBP1 IRAK1 MRPL42 NHERF1 NIPSNAP1 NOA1 NOB1 OAT OPTN PARD3 PTDSS1 RABGGTB RSL1D1 SLC31A1

Column: 41598_2023_38681_MOESM1_ESM.pdf-392-DCTPP1
Caption: statistically significant increase of Myc in normal compared to tumour tissue (Supplementary file, Fig. **S1**)  Supplementary Information
Genes (25): BCL2L13 CCT5 CCT7 CDC123 CRTAP CYFIP2 DCAF13 ECHDC1 EIF2A GDI2 GPATCH4 GTPBP4 HADH NR4A3 PGAM4 RAB5C RMND1 RRAGA SLC13A1 SLC28A1 TKFC TMEM177 TNFRSF10D VDAC2 ZNF622

Column: 41598_2023_38681_MOESM1_ESM.pdf-392-SFXN1
Caption: statistically significant increase of Myc in normal compared to tumour tissue (Supplementary file, Fig. **S1**)  Supplementary Information
Genes (24): ACSF2 ADH5 AQP11 ATF5 CLSTN3 CRYL1 F12 GEMIN4 GLYATL1 GRHPR KIF1A MDH1 MRPS22 NTPCR PANK1 PEPD PPP2R2A RPL10A SLC15A4 SLC47A2 SMG8 ST13 TDP2 TRAP1

Column: 41598_2023_38681_MOESM1_ESM.pdf-392-EIF2S3
Caption: statistically significant increase of Myc in normal compared to tumour tissue (Supplementary file, Fig. **S1**)  Supplementary Information
Genes (25): EEF1B2 EIF3E ENPEP FAH GALK2 GINM1 GPHRB HPN KCNK10 LRPPRC MAPK12 MARS2 MRPS27 MRPS30 NMD3 NOX4 RAB5IF SLC25A30 SLC47A1 STOML2 TAF9 TMEM106A TRMT10C UBE2R2 YRDC

Column: 41598_2023_38681_MOESM1_ESM.pdf-392-RNF152
Caption: statistically significant increase of Myc in normal compared to tumour tissue (Supplementary file, Fig. **S1**)  Supplementary Information
Genes (5): CCT2 PBLD PRDM4 RMDN1 ZNF697

Column: 41598_2023_38681_MOESM1_ESM.pdf-393-Unnamed_0
Caption: statistically significant increase of Myc in normal compared to tumour tissue (Supplementary file, Fig. **S1**)  Supplementary Information
Genes (13): ATXN10 CHMP1B CLTC DPP3 DUSP8 GATM IFFO2 LONP1 PELO PSMD11 RNASEH1 SOHLH2 SSTR1

Column: 41598_2023_38681_MOESM1_ESM.pdf-393-CCL14-CCL15
Caption: statistically significant increase of Myc in normal compared to tumour tissue (Supplementary file, Fig. **S1**)  Supplementary Information
Genes (25): CORO1C DCTPP1 DPH3 EIF4B ERICH1 HBB INHBC MAFG MLX NEFL NR4A3 PABPC3 PCCB PCK2 PLD1 PRDM4 PRPS1 RBKS RPL7L1 RPUSD4 SLC25A5 TKFC TKT TTC9C YARS2

Column: 41598_2023_38681_MOESM1_ESM.pdf-393-SCO1
Caption: statistically significant increase of Myc in normal compared to tumour tissue (Supplementary file, Fig. **S1**)  Supplementary Information
Genes (25): ACADM ADSL CCN1 CES2 CISD2 CMBL EEF1A2 EIF2S3 FXR1 GART GATD3 GRINA LRP2 MELTF MRPL3 MRPL37 MRPS22 NTPCR NUAK2 PPAT PPP1R15B PSMB5 PSMD10 SETD3 UTP3

Column: 41598_2023_38681_MOESM1_ESM.pdf-393-HSPB8
Caption: statistically significant increase of Myc in normal compared to tumour tissue (Supplementary file, Fig. **S1**)  Supplementary Information
Genes (25): ABCF1 ALDH6A1 ARLN ATF5 C6orf120 DARS2 EHHADH GINM1 GNPDA1 HBA2 IMMT KHK MAPT MGST1 MRPL46 NFIL3 NOCT PDZK1 SDHAF4 SLC23A1 SLC39A11 TSPYL1 UGCG UTP4 YIPF4

Column: 41598_2023_38681_MOESM1_ESM.pdf-393-SLC7A9
Caption: statistically significant increase of Myc in normal compared to tumour tissue (Supplementary file, Fig. **S1**)  Supplementary Information
Genes (26): AKR7A2 APOBEC3A ATP5PB BPNT1 CCDC169 DYNLL2 EIF4A1 EXOSC3 F7 FKBP4 HBG2 LRRC59 MAP1B MMP14 MRPS35 MSANTD3 NDUFS4 PBLD PCCA PPA2 RAB7A RND3 SH2D5 TAF4B UTP25 YRDC

Column: 41598_2023_38681_MOESM1_ESM.pdf-393-TM7SF3
Caption: statistically significant increase of Myc in normal compared to tumour tissue (Supplementary file, Fig. **S1**)  Supplementary Information
Genes (24): ALDH1L1 ALDH9A1 CCT3 EIF3C EMC2 EPB42 FDPS GPN1 HECW1 HNRNPH2 HSPA9 METTL13 NDUFS2 PCTP PRODH2 PUM3 RETSAT RRS1 SAMM50 STRAP TEX10 TP53RK TRMT10C WARS2

Column: 41598_2023_38681_MOESM1_ESM.pdf-393-C12orf11
Caption: statistically significant increase of Myc in normal compared to tumour tissue (Supplementary file, Fig. **S1**)  Supplementary Information
Genes (25): ABCC2 AVEN C1QBP CNTNAP1 CPPED1 DNAJC12 GHITM GMPS GNL3 GRPEL1 IPO4 PSMD2 RBM7 RNF123 RNF19B RPL26 RPL3 RPS3A SFXN1 TFDP2 TMLHE TUFT1 UCK2 WDR43 ZDHHC9

Column: 41598_2023_38681_MOESM1_ESM.pdf-393-LACTB2
Caption: statistically significant increase of Myc in normal compared to tumour tissue (Supplementary file, Fig. **S1**)  Supplementary Information
Genes (26): ABCB7 CDV3 CLSTN3 COX15 CYFIP2 DHTKD1 ECE2 EIF4A3 ESD HBG1 IARS2 KCNJ12 MAP3K7CL MMS19 PABPC1 PACC1 PATJ PLK2 RAD23B RIPK2 RNF152 RPL17 SDHC SLC22A2 SLC25A25 TRIM16

Column: 41598_2023_38681_MOESM1_ESM.pdf-393-RPE
Caption: statistically significant increase of Myc in normal compared to tumour tissue (Supplementary file, Fig. **S1**)  Supplementary Information
Genes (26): ACAT1 AIFM1 BLTP2 CYB5A DAP3 DCTN6 FTL FXN IARS1 INHBE KPNB1 LDHB MARS2 MRPL50 MRPS23 NUDT5 OSGIN2 PIPOX PRPF18 SEMA5A SLC16A4 SLC25A32 TIMM8A VDAC2 XPR1 ZNF367

Column: 41598_2023_38681_MOESM1_ESM.pdf-393-ACY1
Caption: statistically significant increase of Myc in normal compared to tumour tissue (Supplementary file, Fig. **S1**)  Supplementary Information
Genes (24): AKR1C3 BECN1 CDC123 CIAO2A DNAJB5 DRAM2 ETNK2 F2 GLYATL1 HAUS6 KLHL12 MACIR MCCC2 MRPL45 NEDD4 NGLY1 RAB5IF RAN SCFD2 SENP2 SPAG5 SSR3 TM2D2 ZNF697

Column: 41598_2023_38681_MOESM1_ESM.pdf-393-MRFAP1
Caption: statistically significant increase of Myc in normal compared to tumour tissue (Supplementary file, Fig. **S1**)  Supplementary Information
Genes (11): AARS1 ACAT2 DGKG ISM1 MAPKAP1 OAT PRMT5 RIPPLY2 RMDN1 RPS12 SQSTM1

Column: 41598_2023_38681_MOESM1_ESM.pdf-394-ACQUIRED_IN_S2
Caption: statistically significant increase of Myc in normal compared to tumour tissue (Supplementary file, Fig. **S1**)  Supplementary Information
Genes (25): AP4S1 ART5 CISH DCDC1 FAM153A FGF16 FLG2 GABPB2 H2AC16 HTR1B IFTAP KLHL33 LSAMP METTL6 MYPN NAMPT NMT2 OR2AE1 OR51B6 PI4KA PIM1 PIR POU4F2 PROS1 STX17

Column: 41598_2023_38681_MOESM1_ESM.pdf-394-GDF15
Caption: statistically significant increase of Myc in normal compared to tumour tissue (Supplementary file, Fig. **S1**)  Supplementary Information
Genes (23): ADM AGTPBP1 ANKRD26 DNMT3B ECPAS EXOC6 FOXD3 GCNT2 KIAA1328 KLHL1 LIF PCDHGA9 PFKFB3 PGD PIM3 PSG2 QRSL1 RFX6 SERPINE3 SPATS1 TCP11L1 VMP1 ZNF57

Column: 41598_2023_38681_MOESM1_ESM.pdf-394-ZFP36L1
Caption: statistically significant increase of Myc in normal compared to tumour tissue (Supplementary file, Fig. **S1**)  Supplementary Information
Genes (22): BDKRB2 CARD6 DFFA DYRK3 FHOD1 GAL GRXCR2 HNRNPC JOSD1 KLF6 NKX2-4 P4HA3 PHF21B SAAL1 SEC14L4 SEMA3E SLC60A2 SPSB1 TMEM161B TTC28 TTPA UBC

Column: 41598_2023_38681_MOESM1_ESM.pdf-394-IGFN1
Caption: statistically significant increase of Myc in normal compared to tumour tissue (Supplementary file, Fig. **S1**)  Supplementary Information
Genes (23): ABL2 ANKRD36B BDNF DCUN1D3 GARIN3 GPR135 H2AC15 ING2 KRT33B KRTAP12-1 LDHAL6B MEP1B MPHOSPH9 MPZL1 NPC1 PCDHA4 PIK3C2G RAG2 RNF10 SHTN1 STK17A TP53BP2 ZCWPW2

Column: 41598_2023_38681_MOESM1_ESM.pdf-394-SLC16A10
Caption: statistically significant increase of Myc in normal compared to tumour tissue (Supplementary file, Fig. **S1**)  Supplementary Information
Genes (22): ARHGAP28 CCDC7 CD274 DNAJC5G DRAXIN DTD2 EXD2 KIF2A MDGA2 MLLT11 NSUN3 OR10K2 OR10T2 PDHX PRORP PSMB2 PTP4A1 STAM TEX44 TTC39B VLDLR ZC3H12A

Column: 41598_2023_38681_MOESM1_ESM.pdf-394-ZBTB25
Caption: statistically significant increase of Myc in normal compared to tumour tissue (Supplementary file, Fig. **S1**)  Supplementary Information
Genes (22): BCL6 C3 CEP170 DNAJC25 GADL1 GCLM GPR179 GPRIN3 HIF1A KALRN KCTD4 KRT76 NLN OR4F21 PALMD PGM2L1 PPIF PPP1R3B PSMD7 SLC22A25 SLC28A2 ZNF460

Column: 41598_2023_38681_MOESM1_ESM.pdf-394-BRS3
Caption: statistically significant increase of Myc in normal compared to tumour tissue (Supplementary file, Fig. **S1**)  Supplementary Information
Genes (22): AMER2 ANXA8L1 CFH GPR12 LARS1 LCORL LOXL2 MAP7D3 NRAP OR4F5 OR9Q1 PPP1R15A RAP2B RNF112 RNF122 SNAPC1 TAS2R13 TGFBI TLCD5 TUBA1A ZFP36 ZNF584

Column: 41598_2023_38681_MOESM1_ESM.pdf-394-DIAPH3
Caption: statistically significant increase of Myc in normal compared to tumour tissue (Supplementary file, Fig. **S1**)  Supplementary Information
Genes (21): ARHGEF3 AWAT1 BEND6 CEP78 CLSTN2 DEFB103B HKDC1 HTR3C ISLR2 KRTAP5-1 MNAT1 NAT16 NR6A1 ODAPH PLA1A SLC4A1 STRBP SYCP1 TTLL7 XPNPEP1 ZNF669

Column: 41598_2023_38681_MOESM1_ESM.pdf-394-TUBB2B
Caption: statistically significant increase of Myc in normal compared to tumour tissue (Supplementary file, Fig. **S1**)  Supplementary Information
Genes (21): ATP12A AXIN2 C4orf17 EIF1B FGF3 FOSL2 GATA6 GXYLT2 HMBOX1 IMPDH2 JUN KRTAP1-1 LIPI PAPPA PHF7 RARB RNF180 SLC16A1 TACR3 YBX1 ZBTB38

Column: 41598_2023_38681_MOESM1_ESM.pdf-394-LOC144776
Caption: statistically significant increase of Myc in normal compared to tumour tissue (Supplementary file, Fig. **S1**)  Supplementary Information
Genes (23): ASB3 B3GNT5 BMP2K COL25A1 CRABP1 CXCL8 EEF1AKMT3 EPDR1 EXOSC10 FBXL20 FILIP1 HTR1F MTCL3 PATL1 PGM3 PIP4K2A PPM1D ROBO2 SOCS3 TAS2R43 THOC5 TSBP1 VGF

Column: 41598_2023_38681_MOESM1_ESM.pdf-395-GNA13
Caption: statistically significant increase of Myc in normal compared to tumour tissue (Supplementary file, Fig. **S1**)  Supplementary Information
Genes (23): ATF3 ATP13A3 DENND5A GRIN2B KLHL10 KRTAP5-11 LMOD2 MRPS25 NME6 NRDC OR5B21 PCBD1 PGBD5 PIP5K1A PLEKHG3 PRICKLE2 RBBP8 SLC38A8 TAAR5 TSGA13 ZNF449 ZNF611 ZNF808

Column: 41598_2023_38681_MOESM1_ESM.pdf-395-ANKRD36
Caption: statistically significant increase of Myc in normal compared to tumour tissue (Supplementary file, Fig. **S1**)  Supplementary Information
Genes (24): ADAM21 C5orf47 CREG2 EHBP1 EPG5 ETFDH FEM1C GDAP1 HMOX1 HTR1A MAP3K13 MCL1 MYOF NAV3 OLIG3 OR52H1 OSMR PDZD8 PRDX1 PSG8 RAB31 TMEM260 TRDMT1 WDR41

Column: 41598_2023_38681_MOESM1_ESM.pdf-395-CXCL2
Caption: statistically significant increase of Myc in normal compared to tumour tissue (Supplementary file, Fig. **S1**)  Supplementary Information
Genes (19): CCDC54 CPS1 DOCK3 FAM219A FHOD3 FOXI1 GDAP2 MANBA MAP1LC3C NEUROD1 OSBPL11 PP2D1 SLC2A12 SLC2A3 STBD1 TSC1 WDR11 WDR19 ZNF208

Column: 41598_2023_38681_MOESM1_ESM.pdf-395-DHX32
Caption: statistically significant increase of Myc in normal compared to tumour tissue (Supplementary file, Fig. **S1**)  Supplementary Information
Genes (22): ACTR10 ATRNL1 C10orf90 CKAP5 CMSS1 CXCL1 DEPDC5 DNASE1 DRICH1 EXD1 MAP4K4 MMP17 OR1K1 PTPDC1 RASAL2 RDH8 RNPC3 SET SLC25A52 SPATS1 TEX2 VWA2

Column: 41598_2023_38681_MOESM1_ESM.pdf-395-LOC100128292
Caption: statistically significant increase of Myc in normal compared to tumour tissue (Supplementary file, Fig. **S1**)  Supplementary Information
Genes (21): AGO3 C22orf15 CDH19 CEP152 CNN3 CTH DESI1 EID2B GNG5 IQCB1 KIF4B LHFPL4 MSH4 PGCKA1 RTRAF SLC39A7 SMAD2 TAS2R31 TRIB1 ZNF326 ZSCAN20

Column: 41598_2023_38681_MOESM1_ESM.pdf-395-ZNF418
Caption: statistically significant increase of Myc in normal compared to tumour tissue (Supplementary file, Fig. **S1**)  Supplementary Information
Genes (24): ARID3C CHD1L DMRTC1 DNAH14 DNM3 DYNC1LI1 EEF1G GAA IER3 LMAN1L LONRF1 LOX MAP3K9 NAV1 NDUFAF4 PNRC1 RAD18 RTN3 SEC22B SIAH1 SPTLC3 SULT4A1 TAS2R30 UTP6

Column: 41598_2023_38681_MOESM1_ESM.pdf-395-SMARCD3
Caption: statistically significant increase of Myc in normal compared to tumour tissue (Supplementary file, Fig. **S1**)  Supplementary Information
Genes (19): ADORA1 ALDH18A1 BHLHE40 EIF2B3 EXTL1 GBA1 NGDN NKX2-2 OXSM SAV1 SLC22A15 SLC26A5 ST6GALNAC3 STPG4 TAF12 TAF13 TSPYL6 TUBB ZNF70

Column: 41598_2023_38681_MOESM1_ESM.pdf-395-RNF217
Caption: statistically significant increase of Myc in normal compared to tumour tissue (Supplementary file, Fig. **S1**)  Supplementary Information
Genes (23): ADK AKAP6 C10orf62 CCDC83 DBI DHDDS ERC2 FBXO48 FSTL1 GABRB2 GON4L LGALS12 LGALS8 ME1 MYO1B NRP1 OPN3 PCNX4 RASEF SDCCAG8 SLC25A20 SLC39A2 ZNF382

Column: 41598_2023_38681_MOESM1_ESM.pdf-395-NUBPL
Caption: statistically significant increase of Myc in normal compared to tumour tissue (Supplementary file, Fig. **S1**)  Supplementary Information
Genes (26): AMTN ANKUB1 C14orf119 CACNG2 CCDC149 COL27A1 CSRNP1 FGFR2 GLB1L3 IL13RA2 LAMA4 LRRC36 MAPK8 MID1 NBPF9 NMNAT3 OXNAD1 POLR3G PVR RNPEP SEC23A SMS SPAG9 SYT16 YOD1 ZBTB37

Column: 41598_2023_38681_MOESM1_ESM.pdf-395-COQ2
Caption: statistically significant increase of Myc in normal compared to tumour tissue (Supplementary file, Fig. **S1**)  Supplementary Information
Genes (23): ARL4D CCSER2 CSH2 EXOG H6PD HACD1 LRRIQ3 MRGPRE NEIL3 NXNL1 OBP2A P3H1 PDCD11 PLCD4 POU2F3 PSEN1 RBM17 RNF214 SRP54 TBC1D10A TNFSF18 TUBB2A VWA5A

Column: 41598_2023_38681_MOESM1_ESM.pdf-396-PTPN20A
Caption: statistically significant increase of Myc in normal compared to tumour tissue (Supplementary file, Fig. **S1**)  Supplementary Information
Genes (22): AATF ABHD18 CALR3 CGB8 CLASP2 CWC27 HACL1 MUC13 NEUROG3 NPEPPS NRBF2 PCDHA3 PFN2 PLIN5 PSG6 PTCD2 RSPO4 STRN3 TAS2R19 TRMT11 WDR6 ZNF717

Column: 41598_2023_38681_MOESM1_ESM.pdf-396-FGF23
Caption: statistically significant increase of Myc in normal compared to tumour tissue (Supplementary file, Fig. **S1**)  Supplementary Information
Genes (26): AKIRIN2 ASB18 BTBD8 CHRFAM7A DNAJB4 GPR137B GTF2H3 GTPBP2 ITSN1 JPH1 LCOR MRAS NAA35 PNRC2 PRDM7 TBC1D23 TMEM100 TOX4 TTL VAMP3 WFDC6 WNK1 ZBTB21 ZIC3 ZMYM4 ZSWIM6

Column: 41598_2023_38681_MOESM1_ESM.pdf-396-ZNF563
Caption: statistically significant increase of Myc in normal compared to tumour tissue (Supplementary file, Fig. **S1**)  Supplementary Information
Genes (24): AGBL1 APPBP2 DRC5 EIF2S2 FMNL2 GPATCH2L GPI IFNB1 NCOA7 NPFFR2 NR2C2 NTAN1 PHTF1 RAB9A RAB9B RBSN RSRC2 S100B SLC25A40 SNW1 STAC ULK4 YME1L1 ZNF713

Column: 41598_2023_38681_MOESM1_ESM.pdf-396-WLS
Caption: statistically significant increase of Myc in normal compared to tumour tissue (Supplementary file, Fig. **S1**)  Supplementary Information
Genes (25): ABHD4 ATP6V1G3 CCNL1 CFL2 DEFB109B DLX6 DORIP1 EIF2AK3 EIF3L ENAH F2RL2 HAVCR2 HDIP1 HOXA9 IFIT1B INVS LITAF MLH1 NHLRC2 NIN PTEN RALYL RASA1 SERTM1 SLC2A1

Column: 41598_2023_38681_MOESM1_ESM.pdf-396-NEXN
Caption: statistically significant increase of Myc in normal compared to tumour tissue (Supplementary file, Fig. **S1**)  Supplementary Information
Genes (23): ABCC5 ALKBH1 ATG14 BET1 BRD7 FHIP1B FOXG1 FTH1 GPHN HINT3 KCTD6 KIR3DL3 LDLRAD3 LETM2 MIDEAS OR13C2 OR13F1 RRAGD SEC11A SLC2A14 SPMIP9 TEFM ZNF577

Column: 41598_2023_38681_MOESM1_ESM.pdf-396-SEC23B
Caption: statistically significant increase of Myc in normal compared to tumour tissue (Supplementary file, Fig. **S1**)  Supplementary Information
Genes (25): AIFM3 CPD DEFB1 DNAH1 DUSP18 EIF4A2 EVX2 FCHSD2 FER1L5 FEV FKBP7 GALNT16 HEATR5A IL4 KRTAP1-3 LTA4H MRPS16 MYRF PCDHA10 PDE4DIP PNPLA5 SPCS1 TRIM38 ZNF555 ZNF704

Column: 41598_2023_38681_MOESM1_ESM.pdf-396-SLC38A7
Caption: statistically significant increase of Myc in normal compared to tumour tissue (Supplementary file, Fig. **S1**)  Supplementary Information
Genes (21): AAK1 CTTNBP2NL CYP51A1 DDIT4 FLG GAB2 GBE1 JAKMIP3 KCNJ8 KLHL24 LIX1L MTERF4 MTR PLAGL1 PUDP SLC9B1 SMNDC1 TBC1D7 UBE4B WFDC8 ZFAND5

Column: 41598_2023_38681_MOESM1_ESM.pdf-396-RUFY3
Caption: statistically significant increase of Myc in normal compared to tumour tissue (Supplementary file, Fig. **S1**)  Supplementary Information
Genes (24): AHCYL1 AHSP ATG2B CCL2 CLIC6 DCP1A DDIT3 EAF1 FAM20A FERMT2 GCNT3 GPR101 HEXB HNRNPH3 MALT1 MINDY3 NDUFB5 NPAS1 PRDM13 RASSF6 RHOB RWDD3 TRAF6 TXNRD3

Column: 41598_2023_38681_MOESM1_ESM.pdf-396-MED20
Caption: statistically significant increase of Myc in normal compared to tumour tissue (Supplementary file, Fig. **S1**)  Supplementary Information
Genes (21): ADAM22 BACE2 CSNK2A1 CTSA CXCL3 DEPP1 EPRS1 FBXW7 GASK1A HNRNPA2B1 KLHL5 METTL22 PCDHA1 RNF212 SEC22C SYT14 TIPARP TMX1 TSC22D2 UBA3 ZNF248

Column: 41598_2023_38681_MOESM1_ESM.pdf-396-C10orf46
Caption: statistically significant increase of Myc in normal compared to tumour tissue (Supplementary file, Fig. **S1**)  Supplementary Information
Genes (24): ABCG4 ADH4 ATXN7 BLTP3A CARF COL22A1 CYP26B1 DGKI DUSP14 EBNA1BP2 EIF4E ENPP1 EPPIN FBXO25 GDPD1 LRIT1 OTUD6A PABPC4 PPP2R5E RNF151 RPL36A TIMM17A YEATS2 ZNF625

Column: 41598_2023_38681_MOESM1_ESM.pdf-397-PIK3C3
Caption: statistically significant increase of Myc in normal compared to tumour tissue (Supplementary file, Fig. **S1**)  Supplementary Information
Genes (23): ACAP2 ADAM17 ADRB2 AGO4 CDC27 CLCC1 CSGALNACT2 DSE FUT5 HABP2 HOXB9 KCNA10 MMP7 NDUFAF7 OR13C4 PIK3CA RFT1 SPECC1 STAC2 TAB2 TCF25 THRAP3 UCHL1

Column: 41598_2023_38681_MOESM1_ESM.pdf-397-LRP8
Caption: statistically significant increase of Myc in normal compared to tumour tissue (Supplementary file, Fig. **S1**)  Supplementary Information
Genes (23): APEX1 C20orf141 CYP1A2 DNAJC13 ERO1A KIR2DS4 LRRTM2 MAN2B2 MDH1B MT2A NDUFV1 NEFM NPM3 OR5AU1 RNASE1 RPS25 SLC49A4 SV2B TEC TIMM21 TIMM9 TRUB1 ZNF135

Column: 41598_2023_38681_MOESM1_ESM.pdf-397-PI4KAP2
Caption: statistically significant increase of Myc in normal compared to tumour tissue (Supplementary file, Fig. **S1**)  Supplementary Information
Genes (21): C9orf72 CDC26 CHCHD4 CUEDC2 DUS2 ECD FAM221A FKBP3 HELB KCNIP1 MRPL33 MYLK MYSM1 NHLH2 RALGAPA2 RGS2 RTN4IP1 STIP1 TUBB8 UBQLN3 ZNF442

Column: 41598_2023_38681_MOESM1_ESM.pdf-397-CPNE2
Caption: statistically significant increase of Myc in normal compared to tumour tissue (Supplementary file, Fig. **S1**)  Supplementary Information
Genes (25): AFAP1 ASXL3 BBS7 BCL10 BLVRB CEMIP2 CSMD2 DPH5 EXT1 FIG4 HIF1AN IFITM2 KCNT2 KLHDC4 NAA38 NARS1 NBPF10 PSMA3 SNX32 SRI TANGO6 TAS2R5 TPD52L1 TRIM44 YBX3

Column: 41598_2023_38681_MOESM1_ESM.pdf-397-HEXA
Caption: statistically significant increase of Myc in normal compared to tumour tissue (Supplementary file, Fig. **S1**)  Supplementary Information
Genes (22): ANKRD34B CDX2 COLGALT1 DENND10 DNAH12 DPAGT1 GBF1 HSF2 LAMA1 MANF ME2 MRRF NTNG2 PI4K2B PLAAT1 PSMA1 RET RNF128 TLR5 TUT4 YARS1 ZNF25

Column: 41598_2023_38681_MOESM1_ESM.pdf-397-ISCA2
Caption: statistically significant increase of Myc in normal compared to tumour tissue (Supplementary file, Fig. **S1**)  Supplementary Information
Genes (23): ADGRL2 ANP32B ARHGEF38 CACNB4 CLIP1 CLK3 COPB1 CRYBG3 DOCK7 FABP3 FUBP1 HYAL4 IGLON5 IMPG2 INSM1 MUC21 NPPB PNMA3 RBM6 REN SAMD8 SERPINE1 XIRP1

Column: 41598_2023_38681_MOESM1_ESM.pdf-397-SLC25A24
Caption: statistically significant increase of Myc in normal compared to tumour tissue (Supplementary file, Fig. **S1**)  Supplementary Information
Genes (24): ACBD3 ARHGAP29 CEP85 DGKH DHRS9 EIF1 FAM151B FOCAD GK5 IDO2 KIAA1958 MTOR PHF21A PPIAL4G PTGR3 PYGL RPS4X SDHB SEC13 SLC25A37 SLF2 SOAT1 STXBP4 SUPV3L1

Column: 41598_2023_38681_MOESM1_ESM.pdf-397-TMX4
Caption: statistically significant increase of Myc in normal compared to tumour tissue (Supplementary file, Fig. **S1**)  Supplementary Information
Genes (25): ALG10 CCDC102B CHEK2 CHMP2B COPB2 CPOX CRX GLB1 HESX1 IPO7 KIFBP LEPROT LRG1 MRPL47 PTGFRN RNF19A RNF2 RRP8 SH3RF1 SLC19A2 SLCO5A1 TTC14 WBP2NL WSB1 ZNF433

Column: 41598_2023_38681_MOESM1_ESM.pdf-397-SATB1
Caption: statistically significant increase of Myc in normal compared to tumour tissue (Supplementary file, Fig. **S1**)  Supplementary Information
Genes (26): ALG6 BRAF CACNG1 CATSPER4 CDK5R2 CLIP4 FCF1 GADD45B GCLC GMFB HDHD5 KIAA0319L KLF7 MFN1 MLLT10 MYO19 NCBP1 NHLRC3 NME1 PCDHGA3 RNF141 SERPINB7 SERPINF1 VAPA VIPAS39 ZNF354C

Column: 41598_2023_38681_MOESM1_ESM.pdf-397-FLJ35776
Caption: statistically significant increase of Myc in normal compared to tumour tissue (Supplementary file, Fig. **S1**)  Supplementary Information
Genes (25): ARRDC3 CASP6 CDK11A HCN4 KRTAP10-1 LRP12 LRRC40 PCDH11Y PGGT1B PTGR2 RCN1 RPL36AL RRN3 SCARB2 SEC31B SERHL2 TAF15 TCEAL9 TMC5 TPM3 TRIM45 UQCRH UQCRHL UTS2 ZFYVE26

Column: 41598_2023_38681_MOESM1_ESM.pdf-398-Unnamed_0
Caption: statistically significant increase of Myc in normal compared to tumour tissue (Supplementary file, Fig. **S1**)  Supplementary Information
Genes (20): ABL2 C4orf17 CD274 CHMP1B ERICH1 FOSL2 GXYLT2 HNRNPC HTR3C MDGA2 NAT16 NKX2-4 P4HA3 STK17A SULT1E1 SYT11 TTC39B YBX1 ZC3H12A ZCWPW2

Column: 41598_2023_38681_MOESM1_ESM.pdf-398-GNPAT
Caption: statistically significant increase of Myc in normal compared to tumour tissue (Supplementary file, Fig. **S1**)  Supplementary Information
Genes (25): BEND6 CASTOR2 CCIN DFFA DNAJC25 EIF1B EPDR1 FILIP1 FLG2 GPR179 GPRIN3 IGFN1 IPO9 KCTD4 KIF2A MLLT11 MPHOSPH9 NGLY1 NOCT PALMD PSMB5 ROBO2 SLC16A1 TSBP1 ZNF460

Column: 41598_2023_38681_MOESM1_ESM.pdf-398-QARS
Caption: statistically significant increase of Myc in normal compared to tumour tissue (Supplementary file, Fig. **S1**)  Supplementary Information
Genes (23): AMER2 ASB3 CCNH CISH FAM153A FGF16 GADL1 GPR12 KALRN KRTAP1-1 LSAMP PGM3 POLR3A POU4F2 PPP1R15B PRORP PSMD11 SLC16A10 SPATA7 TEX44 TKT TLCD5 TUBA1A

Column: 41598_2023_38681_MOESM1_ESM.pdf-398-KRT74
Caption: statistically significant increase of Myc in normal compared to tumour tissue (Supplementary file, Fig. **S1**)  Supplementary Information
Genes (22): BTBD3 CFH CHUK CRABP1 ECPAS EPB42 EXD2 FOXD3 GCLM GPR135 ISLR2 KLHL1 KLHL33 PI4KA PLA1A PPP1R15A QRSL1 TAC1 VGF VMP1 ZBTB25 ZFP36

Column: 41598_2023_38681_MOESM1_ESM.pdf-398-EXOC5
Caption: statistically significant increase of Myc in normal compared to tumour tissue (Supplementary file, Fig. **S1**)  Supplementary Information
Genes (22): AGTPBP1 BECN1 CARD6 DYRK3 FGF3 GNAI3 GRXCR2 HBG1 JOSD1 LCORL MYPN NR6A1 NRCAM PGM2L1 PHF7 PIM3 RHEB SAAL1 TTLL7 TUBB2B XPNPEP1 ZBTB38
